Paper: PMC9362915 (part 7 of 8)
Gene lists read by software from the paper's tables and supplementary files (Rummagene). Names were converted to human gene symbols, whatever the organism studied; row order is not kept.

Column: pone.0272017.s004.xlsx-Day5_-0_7_Top-BBX
Caption: them. A full list of genes for each path is provided in S3 and **S4**  Tables of genes in each path of the Adrb2-/- SMARTS model.(XLSX)  Click here for additional data file
Genes (844): AAK1, ABCC1, ABCC10, ABCG1, ABHD1, ABHD16A, ABI1, ABLIM1, ABR, ABTB1, ACAP1, ACAP2, ACBD4, ACOX3, ACP3, ACSS1, ADAMTS10, ADAMTS6, ADAR, ADCK2, ADCK5, ADCY7, ADD3, ADRB2, AGAP2, AGTRAP, AMBRA1, ANKHD1, ANKRD12, ANKRD23, ANKRD44, ANKS1A, ANKS3, ANKZF1, ANTXR2, AP3M2, AP5B1, AP5M1, AP5Z1, APBB1IP, APBB3, APC, APOBEC1, APPL2, AQP3, AQP9, AR, ARAP1, ARAP3, AREL1, ARHGAP12, ARHGAP25, ARHGAP27, ARHGAP30, ARHGAP4, ARHGAP45, ARHGAP9, ARHGEF18, ARHGEF2, ARHGEF3, ARHGEF4, ARID1B, ARID3B, ARID4A, ARID5A, ARID5B, ARL15, ARL4C, ARMC8, AS3MT, ASB7, ASXL2, ATF7IP, ATG12, ATG2A, ATOSA, ATOSB, ATP10D, ATP11B, ATP5MG, ATP6AP1, ATXN7, AVPR2, AXIN2, B4GALNT1, B4GALT1, BACH1, BCAS3, BCKDHA, BCL11B, BCL2, BCL2L11, BCL6, BIN1, BIN2, BLOC1S1, BMAL1, BNIP3L, BRF1, BSDC1, BTBD7, BTG1, BTG2, CALCOCO1, CALHM6, CAMK1D, CAMTA2, CARD11, CBX7, CBX8, CCDC125, CCDC142, CCDC166, CCDC88C, CCDC93, CCNL1, CCSAP, CD163L1, CD19, CD2, CD22, CD226, CD27, CD37, CD3D, CD52, CD53, CD69, CD7, CD84, CDC14B, CDK13, CDKN1B, CDS2, CDYL2, CEBPB, CEP350, CFP, CHD3, CHKB, CHMP1B, CHPF2, CHRNA2, CIART, CIPC, CITED2, CKLF, CLCF1, CLCN3, CLCN7, CLEC2D, CLINT1, CLK1, CLK4, CMC1, CNN2, CNOT12, CNPPD1, CPNE1, CREBBP, CREBRF, CRIM1, CRLF3, CROT, CSNK1G1, CSRNP1, CTPS2, CTSA, CTSE, CTSO, CTSS, CTSW, CTXN1, CYRIA, CYTH4, DCAF5, DCAF8, DCUN1D3, DDIT3, DENND1C, DENND4B, DENND4C, DENND6B, DGKQ, DGUOK, DHX57, DHX58, DIP2B, DLG1, DNAJA4, DNAJB4, DNAJB9, DNAJC4, DNM2, DNMBP, DOCK2, DOP1B, DPP4, DPY19L3, DRC9, DSE, DTX1, DTX3L, DUSP1, DUSP2, DUSP7, DYRK1B, EFR3A, EGFL8, EIF1, EIF4E3, EIF4EBP3, ELK1, ELMO2, ELOVL7, EOMES, EPG5, ESCO1, ESYT2, ETFBKMT, ETS1, EVA1B, EVI2B, EYA2, EZH1, FAM117A, FAM117B, FAM120AOS, FAM13B, FAM193A, FAM193B, FAM53C, FBRS, FBXL12, FBXL20, FBXL4, FBXO27, FBXO28, FBXO32, FBXW4, FCHO2, FCHSD2, FEZ2, FGD3, FHIP1B, FLI1, FLOT1, FLT3LG, FOSB, FOXD2, FOXJ2, FOXO4, FRAT1, FRYL, FXYD5, FYCO1, FYN, GAB3, GABARAP, GABARAPL2, GABBR1, GADD45A, GALNT10, GANC, GBA2, GBP7, GCC1, GCNT2, GHRL, GIGYF1, GIMAP1, GIMAP6, GIMAP8, GLCCI1, GLIPR2, GMFG, GMIP, GNPTG, GOLGB1, GOLM1, GOPC, GPATCH2, GPATCH2L, GPR107, GPR132, GPR171, GPR174, GPR18, GRAMD2B, GRAP, GRINA, GRIPAP1, GSDMD, GSE1, GTPBP2, H2AC20, H2AC25, H6PD, HAAO, HABP4, HAGHL, HBP1, HCST, HDAC7, HDGFL3, HDHD2, HECA, HECTD3, HELZ2, HERC3, HID1, HINT3, HIPK1, HIVEP2, HSD11B1, HSH2D, HSPA1A, HSPA1B, IBA57, ID1, IER2, IER5, IFFO1, IFFO2, IFI27, IFIT1, IFIT3, IFNAR1, IGF2R, IKBKG, IL10RB, IL17RA, IL18BP, IL20RB, IL21R, IL27RA, IL2RG, IL7R, INAFM1, ING4, INPP1, INPP4A, IQCE, IQSEC1, IRF1, IRF2, IRF2BP2, IRF2BPL, IRF7, IRF9, ISG15, ITCH, ITM2B, ITPK1, ITPR3, ITSN2, JAK1, JUNB, JUND, KBTBD11, KCNJ8, KCTD2, KDM3B, KDM4C, KDM6B, KDM7A, KIDINS220, KIF1B, KIF21B, KIF3B, KIFC2, KIZ, KLC4, KLF2, KLF3, KLF6, KLF7, KLHL17, KLHL2, KLHL24, KLHL25, KLHL26, KLHL36, KLHL6, KMT2D, L3MBTL3, LACTB2, LATS2, LAX1, LDLRAD4, LEMD2, LENEP, LENG9, LFNG, LGALS4, LGALS8, LIME1, LIMK2, LIMS1, LIN37, LMBR1L, LRCH1, LRCH3, LRRC61, LRRC8C, LTB, LYRM1, LYSMD4, LYST, MACF1, MADD, MAFK, MALT1, MAML1, MAML2, MAN1C1, MAP1LC3A, MAP1LC3B, MAP4K3, MAPRE3, MARK4, MARVELD1, MASP2, MAST3, MAU2, MBD5, MBOAT4, MCL1, MDP1, MECP2, MED13L, MEF2A, MEF2B, MEF2D, MEIS3, METTL23, METTL27, MGAT1, MIDEAS, MIMS2, MINDY1, MINDY2, MKNK1, MLLT10, MLLT6, MLYCD, MNDA, MOB3C, MORN3, MOSMO, MPND, MPPE1, MR1, MROH1, MSANTD2, MSI2, MTA3, MTMR12, MTMR3, MX2, MXD4, MYLIP, MYO9B, N4BP2L1, NABP1, NAGA, NANOS1, NARF, NCK2, NCLN, NEDD9, NEIL1, NEMP2, NEURL3, NFIC, NFKBIA, NFKBID, NHLRC3, NIN, NIPAL3, NLRC3, NLRC5, NMB, NMNAT2, NOD1, NOTCH2, NPRL2, NR1D2, NR2C2, NRBP1, NSD1, NSD3, NSG2, NUDT18, NXPE3, OASL, OPLAH, ORAI1, ORM2, OS9, OSBPL7, OSTM1, OTUD1, OXLD1, P2RY10, PACS1, PARP14, PARP16, PARP4, PARP8, PAX5, PBXIP1, PCMTD1, PCMTD2, PCNX3, PDE1B, PDE2A, PDE4B, PDE4D, PDE4DIP, PDE6D, PDE7A, PDLIM5, PEAK1, PELI1, PER1, PEX11G, PEX3, PFKFB2, PGAM2, PHETA1, PHF1, PHF20L1, PHF21A, PHLDB3, PHYHD1, PI4KB, PIAS1, PIGH, PIK3CD, PIK3R1, PIK3R5, PIKFYVE, PIM3, PINK1, PITPNC1, PITPNM1, PKN1, PLA2G4B, PLA2G5, PLCXD2, PLD3, PLEKHM1, PLEKHM2, PLEKHO2, PLPP6, PNPLA7, PNRC1, PPARD, PPCDC, PPOX, PPP1R15A, PPP1R16B, PPP1R9B, PPP2R5B, PPP3CC, PPP6R2, PRDM11, PRDM2, PRKCQ, PRKRA, PRXL2C, PSKH1, PSME2, PTGER1, PTGR3, PTK2B, PTPN18, PXK, PXMP4, PYHIN1, QPRT, RAB11FIP1, RAB11FIP4, RAB2B, RAB33B, RAB37, RAB3D, RAB4A, RAB5C, RABGAP1L, RALGAPB, RAPGEF2, RAPGEF6, RARA, RARRES2, RASA3, RBL2, RBMS1, RCOR3, RFFL, RFX3, RFX5, RGL2, RGS2, RGS3, RHBDD1, RHBDL1, RHOT1, RIN3, RINL, RIPOR2, RLN3, RNASEK, RNASEL, RNF111, RNF123, RNF13, RNF144A, RNF166, RNF169, RPS6KA1, RRAD, RRAS, RSBN1, RSRP1, RTN4RL1, RUNDC3B, RUSC1, RWDD3, SAMD9L, SAP25, SAT1, SBF1, SCAI, SCAPER, SDCCAG8, SECISBP2L, SELENON, SELENOO, SELPLG, SEMA4A, SEMA4F, SENP7, SERINC5, SERPINI1, SERTAD2, SFI1, SFN, SFXN3, SGK1, SGSH, SH2B1, SH2B3, SH2D3C, SHPK, SIDT1, SIKE1, SIPA1L3, SIT1, SKI, SLC12A9, SLC25A25, SLC25A45, SLC26A11, SLC27A4, SLC35D2, SLC35F6, SLC36A1, SLC37A1, SLC37A3, SLC38A9, SLC40A1, SLC41A1, SLC46A3, SLC50A1, SLC9A8, SMAD4, SMAD7, SMAP2, SMIM14, SMIM19, SMOX, SMPD1, SMPDL3A, SMURF2, SNTB1, SNX33, SOCS1, SORL1, SP100, SP110, SP4, SPATA1, SPATA13, SRGN, SSH2, STAT2, STIM1, STK10, STK17B, STK25, STK38, STX4, SUN2, SUSD2, SYNJ2BP, SYTL1, TAF7, TAGAP, TAGLN, TAMALIN, TAOK2, TAOK3, TASOR, TBC1D10C, TBC1D17, TBC1D20, TBC1D22B, TBC1D8B, TBC1D9B, TBX6, TCAIM, TCN2, TCP11L2, TEF, TENT5A, TESC, TESPA1, TGFBR1, TGIF2, TGOLN2, THAP3, THEMIS, THTPA, THY1, TIPARP, TIPE1, TIPE2, TM6SF1, TMEM127, TMEM167B, TMEM191C, TMEM38B, TMEM63A, TMEM71, TMEM9B, TMOD4, TNFAIP3, TNFRSF18, TNFRSF25, TNFSF10, TNFSF8, TNK2, TNNT3, TNRC18, TNRC6B, TOB1, TOB2, TOR4A, TPP1, TPST2, TRAF3IP3, TRIM11, TRIM14, TRIM3, TRIM62, TRPM4, TSLIG3C, TSPAN5, TSPO, TSPYL1, TSPYL4, TTBK2, TTC17, TTC38, TTYH3, TUG1, TUT7, UBALD1, UBASH3B, UBC, UBE2D1, UBE2W, UBOX5, UBXN11, UCKL1, UGCG, ULK2, ULK3, USP18, USP2, USP20, USP32, USP35, USP48, UST, UTRN, VAMP1, VAPB, VAV3, VEZF1, VGLL4, VOPP1, VPS26C, VPS37B, WBP1, WBP1L, WDR13, WDR45, WDR81, WDTC1, WHAMM, WLS, XAF1, XPA, YPEL3, YPEL5, ZBTB2, ZBTB21, ZBTB24, ZBTB33, ZC3H6, ZC3HAV1, ZDHHC15, ZDHHC17, ZDHHC20, ZFHX2, ZFP3, ZFP36, ZFP36L1, ZFP36L2, ZFTRAF1, ZKSCAN3, ZMYND8, ZNF148, ZNF276, ZNF394, ZNF638, ZNFX1, ZNRF2, ZSCAN29, ZSWIM6, ZSWIM8

Column: pone.0272017.s004.xlsx-Day5_0_6_Bottom-TFRC
Caption: them. A full list of genes for each path is provided in S3 and **S4**  Tables of genes in each path of the Adrb2-/- SMARTS model.(XLSX)  Click here for additional data file
Genes (1458): AAAS, AARS1, AARS2, AARSD1, AATF, ABCB7, ABCB8, ABCE1, ABCF1, ABCF2, ABHD14A, ABHD17C, ACAA2, ACACA, ACAD9, ACAT2, ACSL5, ACTB, ACTL6A, ACTR3B, ACVR1, ACY1, ADH5, ADPRH, ADSL, ADSS2, AGPAT5, AGPS, AHCTF1, AHCY, AHSA1, AIMP1, AIMP2, AK2, AK6, AKAP1, AKIP1, AKT1, ALAD, ALAS1, ALDH16A1, ALDH18A1, ALDH7A1, ALDOA, ALG3, ALG6, ALG8, ALYREF, AMPD2, ANAPC1, ANAPC4, ANGPTL2, ANKRD52, ANP32B, ANP32E, AP1S1, AP1S3, AP2S1, APEX2, API5, APIP, APRT, ARHGAP21, ARHGAP33, ARHGDIA, ARHGDIG, ARHGEF25, ARHGEF39, ARL1, ARL3, ARL6, ARL6IP4, ARL6IP6, ARMC1, ARMCX4, ARPC1A, ARPC4, ARPC5L, ASF1A, ASH2L, ASXL1, ATAD2, ATF1, ATG9B, ATP2A2, ATP5F1A, ATP5F1B, ATP5F1C, ATP5IF1, ATP5MC1, ATP5MC3, ATP5ME, ATP5MK, ATP5PB, ATP5PF, ATP5PO, ATP6V1A, ATPAF2, B4GALT2, B9D1, BAD, BAG2, BAK1, BANF1, BCAP29, BCAT2, BCKDK, BCL7C, BET1, BEX2, BID, BLMH, BLVRA, BNIP1, BOLA1, BOLA3, BOP1, BORA, BRCA2, BRCC3, BRD7, BRIX1, BTBD10, BUB3, BUD23, BYSL, BZW2, C1D, C1QBP, CACYBP, CAD, CADM1, CALM3, CAMK2N2, CAMP, CANX, CAPN12, CAPRIN1, CAPSL, CARM1, CARS1, CASP6, CASP8AP2, CASS4, CBR4, CBX1, CBX3, CBX5, CBY1, CCAR1, CCDC124, CCDC138, CCDC18, CCDC28B, CCDC38, CCDC6, CCNB1IP1, CCNH, CCP110, CCT2, CCT3, CCT4, CCT5, CCT6A, CCT7, CCT8, CD200, CDC123, CDC16, CDC23, CDC25A, CDC27, CDC34, CDC7, CDCA4, CDK2AP1, CDK4, CDK8, CDT1, CDV3, CELF1, CENPT, CEP152, CEP43, CEP72, CEP76, CEP78, CEP83, CEP85, CEP89, CETN3, CFAP20, CFAP91, CFB, CFL1, CHCHD1, CHCHD3, CHCHD4, CHCHD6, CHEK2, CHKA, CIAO2A, CIAPIN1, CIB1, CIDEB, CINP, CISD3, CKAP5, CLCC1, CLHC1, CLIC1, CLNS1A, CLPB, CLPP, CLTC, CMC2, CMSS1, CNEP1R1, CNIH1, CNIH4, CNOT6, CNOT9, CNPY2, CNTF, COA3, COA4, COA8, COMMD1, COMTD1, COPS2, COPS3, COPS4, COPS5, COPS7B, COPS9, COQ3, COQ4, COQ5, COQ7, CORO1A, CORO1C, CORT, COX19, COX5A, COX5B, COX6B1, COX7A1, COX7A2, COX8A, COXFA4, CPOX, CPPED1, CPSF2, CPT2, CRELD2, CRLS1, CRYZ, CS, CSE1L, CSNK2B, CSRP1, CSTF2, CTC1, CTPS1, CUL2, CWC15, CWC27, CWF19L1, CXCL2, CYB5R1, CYC1, CYP11A1, CYP20A1, CYP51A1, DARS1, DARS2, DBI, DCAF13, DCK, DCPS, DCTD, DCUN1D5, DDB1, DDOST, DDX1, DDX18, DDX20, DDX21, DDX27, DDX39A, DDX39B, DDX56, DEF8, DEK, DENR, DERA, DERL2, DESI1, DESI2, DGAT2, DHCR24, DHPS, DHRS13, DHRS4, DHX9, DIPK1B, DIS3, DKC1, DLAT, DLD, DMWD, DNAJB11, DNAJC2, DNMT1, DOC2A, DOHH, DPAGT1, DPY30, DRC4, DRG1, DRG2, DROSHA, DTD1, DTD2, DTYMK, DUS4L, DUSP22, DUSP9, DYNC2I2, DYNLL1, DYNLL2, DYNLT2B, DYRK3, DZIP3, E2F4, EBI3, EBNA1BP2, EBP, ECD, ECE1, ECHS1, ECSIT, EED, EEF1AKMT1, EEF1AKMT2, EEF1D, EEF1E1, EFCAB11, EFTUD2, EHD2, EIF1AD, EIF1AX, EIF2A, EIF2B1, EIF2B3, EIF2B4, EIF2B5, EIF2S1, EIF2S2, EIF3B, EIF3C, EIF3D, EIF3I, EIF3L, EIF4E, EIF4E2, EIF4ENIF1, EIF4G1, EIF4H, EIF5A, EIF5A2, EIF5B, EIF6, ELAVL1, ELOC, ELOF1, ELP1, ELP5, ELP6, EMC8, ENDOG, ENHO, ENKD1, ENO1, ENOPH1, EPRS1, ERCC1, ERGIC1, ERH, ERI1, ERLIN1, ESD, ETAA1, ETF1, ETFA, ETFB, ETV4, EXOC3L1, EXOSC2, EXOSC3, EXOSC6, EXOSC7, EXOSC8, EXOSC9, EXPH5, FABP5, FAIM, FAM111A, FAM133B, FAM162A, FAM185A, FAM216A, FAM81A, FANCB, FANCD2OS, FANCG, FANCI, FANCL, FAR2, FARSB, FASN, FASTKD2, FASTKD4, FAU, FBL, FBXO45, FDX1, FDXR, FEN1, FGFR1OP2, FKBP1A, FKBP2, FKBP3, FKBP4, FLNB, FOSL1, FSBP, FTSJ3, FUBP3, FUNDC2, FUS, FXN, FZR1, G3BP1, GADD45GIP1, GALK1, GALNS, GAR1, GART, GAS2, GATAD1, GATM, GCFC2, GCSH, GDE1, GEMIN2, GEMIN4, GEMIN5, GEMIN6, GEN1, GET1, GET4, GFER, GFM1, GFM2, GGA2, GINS3, GLMN, GLRX2, GLRX3, GLRX5, GMFB, GMPS, GNL3, GOLT1B, GOT2, GPRASP3, GPSM2, GRHL1, GRPEL1, GRSF1, GRWD1, GSPT1, GSS, GSTT2, GTF2A2, GTF2F2, GTF2H1, GTF2H3, GTF2H4, GTF2H5, GTF3A, GTF3C5, GTPBP10, GTSF1, GUSB, GYG1, GYPC, H2AZ2, HADH, HARS1, HAT1, HAUS1, HAUS6, HAUS7, HAUS8, HCFC1, HCN2, HDAC2, HDAC6, HDDC2, HDGF, HDLBP, HEATR1, HEATR3, HIKESHI, HINT1, HIRIP3, HMBS, HMGA1, HMGN2, HMGN5, HMOX2, HNRNPA2B1, HNRNPA3, HNRNPAB, HNRNPC, HNRNPM, HNRNPR, HNRNPU, HOOK2, HPDL, HPRT1, HRAS, HSD17B12, HSD17B7, HSP90AA1, HSP90AB1, HSP90B1, HSPA14, HSPA4, HSPA4L, HSPA9, HSPB6, HSPBP1, HSPD1, HSPE1, HTRA2, HTRA4, HUS1, HYOU1, HYPK, IARS1, IDH3A, IFI30, IFT22, IFT57, IGF2BP3, IL1R2, IL33R, IL6, ILF2, ILF3, IMMT, IMPA1, IMPDH2, INO80C, INO80E, INTS10, INTS12, INTS2, INTS7, IPO11, IPO5, IPO7, IRAK1BP1, ISYNA1, ITPA, ITPRIPL1, KARS1, KATNBL1, KEAP1, KGD4, KHSRP, KIF20B, KLHDC4, KLHL27, KMT5A, KPNA3, KPNB1, KTI12, KYAT3, L2HGDH, LACC1, LAGE3, LAMTOR5, LAP3, LARP1, LARP1B, LARP7, LARS1, LARS2, LCTL, LDHA, LEO1, LHFPL2, LHPP, LIAS, LIN54, LIN9, LMAN1, LMF2, LMNB2, LONP1, LOXL3, LRFN4, LRP8, LRPPRC, LRRC40, LRRC49, LRRC59, LRWD1, LSM2, LSM3, LSM4, LSM5, LSM6, LYAR, MAGED1, MAGT1, MALSU1, MANF, MAOA, MARCKSL1, MAST2, MAZ, MBNL3, MCAT, MCM2, MCMBP, MCPH1, MCRIP2, MCTS1, MCUB, MDH1, MDH2, MECR, MED18, MED21, MED31, MED9, MEMO1, METAP1, METAP2, METRN, METTL5, MICU1, MIF, MIPEP, MIX23, MLEC, MLF2, MMACHC, MMADHC, MMD, MMGT1, MMS22L, MMUT, MND1, MOB1B, MOGS, MORF4L2, MORN2, MORN4, MPHOSPH6, MPI, MPST, MPZL2, MRE11, MRPL1, MRPL11, MRPL12, MRPL13, MRPL15, MRPL16, MRPL17, MRPL18, MRPL2, MRPL20, MRPL22, MRPL27, MRPL28, MRPL3, MRPL34, MRPL35, MRPL36, MRPL37, MRPL39, MRPL4, MRPL40, MRPL42, MRPL44, MRPL45, MRPL46, MRPL47, MRPL48, MRPL49, MRPL51, MRPL52, MRPL54, MRPL57, MRPL58, MRPS11, MRPS12, MRPS14, MRPS15, MRPS16, MRPS18A, MRPS18C, MRPS2, MRPS21, MRPS22, MRPS27, MRPS28, MRPS31, MRPS35, MRPS5, MRPS7, MRTO4, MSH6, MSL3, MSTO1, MTAP, MTCH1, MTCH2, MTFP1, MTG1, MTHFD1L, MTHFD2, MTMR9, MTO1, MTREX, MTRF1, MTX1, MTX2, MYCBP, MYCN, MYG1, MYO19, MYO1C, NAA10, NAA15, NAA16, NAA20, NAA38, NAA50, NAF1, NAGPA, NAMPT, NANS, NAP1L1, NARS1, NASP, NAT10, NCBP1, NCBP2, NDC1, NDE1, NDUFA10, NDUFA11, NDUFA12, NDUFA5, NDUFA8, NDUFA9, NDUFAB1, NDUFAF1, NDUFAF2, NDUFAF6, NDUFAF7, NDUFB10, NDUFB2, NDUFB4, NDUFB6, NDUFB8, NDUFB9, NDUFC1, NDUFC2, NDUFS4, NDUFS5, NDUFS8, NDUFV1, NDUFV2, NEDD8, NEFH, NEK4, NEK6, NELFA, NELFE, NETO2, NEURL1B, NFS1, NFU1, NFYB, NHLRC2, NHP2, NIP7, NKAIN1, NMD3, NME1, NME2, NME3, NME6, NME7, NMT1, NOA1, NOC4L, NOL10, NOL11, NOL7, NOLC1, NONO, NOP56, NOP58, NOP9, NPAT, NPLOC4, NPM1, NPW, NSDHL, NSUN2, NTHL1, NTMT1, NUCKS1, NUCLEOLIN, NUDC, NUDCD1, NUDCD2, NUDT1, NUDT16L1, NUDT19, NUDT2, NUDT5, NUP107, NUP133, NUP155, NUP160, NUP205, NUP37, NUP42, NUP43, NUP54, NUP62, NUP85, NUP88, NUP93, NUP98, NVL, NXT1, ODC1, ODF2, ODF2L, OLA1, ORC2, ORC6, OSR2, OSTC, OTUD6B, OXCT1, OXNAD1, PA2G4, PABPC4, PAFAH1B3, PAICS, PANX1, PAOX, PAQR4, PARK7, PARL, PARP1, PARP2, PAXIP1, PBDC1, PCBP1, PCDHGC4, PCNA, PCSK4, PDAP1, PDCD5, PDHX, PDIA3, PDIA4, PDIA6, PDK3, PDSS1, PDZD11, PDZD9, PEBP1, PELP1, PET100, PEX7, PFAS, PFDN1, PFDN4, PFDN6, PFKL, PGD, PGK1, PGP, PGRMC1, PHB2, PHF10, PHF5A, PHGDH, PHLDB1, PI4K2B, PIDD1, PIGF, PIN1, PINX1, PITRM1, PKIG, PKM, PLAA, PLD4, PLPP5, PLRG1, PMCH, PMM1, PMPCA, PMPCB, PMVK, PNO1, PNP, POC1B, POC5, POGLUT2, POLA2, POLD1, POLD2, POLD3, POLDIP2, POLE3, POLH, POLR2B, POLR2E, POLR2F, POLR2G, POLR2H, POLR2I, POLR2J, POLR3K, POMP, POMT1, POP1, POP5, PPA1, PPA2, PPAT, PPFIBP1, PPID, PPIF, PPIG, PPIL3, PPIP5K2, PPM1G, PPP1R7, PPP1R8, PPP2R3C, PPP5C, PRDM5, PRDX1, PRDX2, PRDX3, PRDX4, PRELID1, PRELID2, PRELID3B, PREP, PRKACA, PRKCG, PRKCI, PRMT1, PRMT5, PRMT7, PRPF19, PRPF31, PRPF38A, PRPF40A, PRPS1, PRPS2, PRR5, PRXL2A, PSMA1, PSMA2, PSMA3, PSMA4, PSMA5, PSMA6, PSMA7, PSMB2, PSMB3, PSMB4, PSMB5, PSMB6, PSMB7, PSMB8, PSMC1, PSMC2, PSMC3, PSMC3IP, PSMC4, PSMC5, PSMC6, PSMD1, PSMD11, PSMD12, PSMD13, PSMD14, PSMD2, PSMD3, PSMD5, PSMD6, PSMD7, PSMD8, PSME3, PSMG1, PSMG2, PSMG3, PSPC1, PTCD3, PTGES3, PTGR1, PTMA, PTPA, PTPMT1, PTPN9, PTPRS, PTRH1, PTRH2, PUS10, PUSL1, PWP1, PYCR3, RABGGTB, RABL3, RAD1, RAD18, RAD21, RAD23A, RAD23B, RAD51C, RAF1, RAN, RANBP1, RANGAP1, RAPGEF5, RAPSN, RARS1, RAVER1, RBBP4, RBBP7, RBL1, RBM14, RBM15, RBM17, RBM8A, RBMX, RBMX2, RBMXL1, RCC1L, RCC2, RDM1, RDX, RECQL, REEP2, REEP4, REXO2, RFC2, RFWD3, RHEBL1, RIDA, RIOX2, RIPK3, RIPK4, RMDN3, RMI2, RNASEH2A, RNF126, RNF168, RNF26, RNMT, ROGDI, ROMO1, RPA1, RPA3, RPAP3, RPF2, RPGRIP1, RPIA, RPL26, RPL27, RPL35, RPL37A, RPL39L, RPL41, RPN1, RPP30, RPP40, RPS19BP1, RPS27A, RPS27L, RPS29, RPS6KA6, RPSA, RRP12, RRP1B, RSL1D1, RTCA, RTEL1, RTN3, RUVBL1, RUVBL2, RWDD1, RWDD2B, RWDD4, RYK, S100A3, S100A8, SAC3D1, SAE1, SAMD1, SAMM50, SAP30, SAR1B, SARS2, SASS6, SCAP, SCARB1, SCCPDH, SDHAF3, SDHB, SDHC, SDHD, SEC13, SEC61B, SEH1L, SELENOI, SEPHS1, SERBP1, SET, SF3A1, SF3A3, SF3B3, SF3B4, SF3B5, SFPQ, SFXN1, SH3BP4, SHMT2, SHQ1, SIGMAR1, SIVA1, SKA2, SKIC8, SLBP, SLC12A2, SLC16A1, SLC19A2, SLC1A4, SLC25A10, SLC25A3, SLC25A39, SLC25A4, SLC25A5, SLC29A1, SLC29A2, SLC33A2, SLC35B1, SLC35F2, SLC35G1, SLC39A6, SLC39A8, SLC7A1, SLC7A3, SLC7A5, SLC9B2, SLFN12, SLIRP, SLX9, SMARCA5, SMARCB1, SMARCC1, SMC1A, SMC3, SMCO4, SMN1, SMPD4, SMS, SNF8, SNRNP25, SNRNP27, SNRNP35, SNRNP40, SNRPA, SNRPA1, SNRPB, SNRPB2, SNRPC, SNRPD1, SNRPD2, SNRPD3, SNRPE, SNRPF, SNRPG, SOD2, SPAG7, SPATA24, SPATA7, SPATS2, SPCS3, SQLE, SREK1, SRP19, SRSF1, SRSF10, SRSF2, SRSF9, SSB, SSBP1, SSNA1, SSR1, SSR2, SSRP1, SSX2IP, ST13, ST6GALNAC4, STARD4, STARD7, STIP1, STK35, STOML2, STRAP, STT3A, SUCLA2, SUCLG1, SUN1, SUPV3L1, SUV39H1, SUV39H2, SUZ12, SWI5, SYNCRIP, TADA2A, TAF11, TAF9, TAMM41, TARDBP, TARS1, TARS2, TARS3, TBC1D31, TBC1D7, TBCB, TBL3, TCEAL9, TCERG1, TCP1, TDP1, TEN1, TEX9, TFAM, TFF1, TFG, TG, TGFBI, THAP12, THG1L, THOC1, THOC3, THOC6, THOC7, THOP1, THYN1, TIAM1, TIMCC, TIMELESS, TIMM13, TIMM17A, TIMM22, TIMM50, TIMM8B, TIMM9, TKT, TLCD1, TM9SF3, TMCO1, TMEM101, TMEM107, TMEM126B, TMEM138, TMEM147, TMEM14C, TMEM183A, TMEM201, TMEM237, TMEM242, TMEM256, TMEM258, TMEM39A, TMEM70, TMEM97, TMPO, TNFAIP1, TNNT1, TNP2, TNPO1, TNPO3, TOMM22, TOMM40, TOMM5, TOMM6, TOMM70, TONSL, TOP1, TOP1MT, TOPBP1, TOX2, TPBG, TPM1, TRAP1, TRAPPC1, TRDMT1, TRIM28, TRIM37, TRIM59, TRIM66, TRIM7, TRMT5, TRMT6, TRUB1, TSFM, TSLIG3A, TSLIG3B, TSPAN6, TSR2, TSSC4, TTC32, TTLL12, TUBA1B, TUBA1C, TUBB, TUBB3, TUBB4B, TUBE1, TUBG1, TUBGCP2, TUFM, TXNL1, TXNL4A, TXNRD2, TYW5, U2AF1, U2SURP, UAP1, UBA1, UBA2, UBA52, UBA6, UBAP2, UBE2E1, UBE2E3, UBE2L3, UBXN8, UCHL1, UCHL3, UCHL5, UCK2, UFSP1, UFSP2, UHMK1, ULBP1, UMPS, UNG, UPK1A, UQCC2, UQCR10, UQCR11, UQCRB, UQCRC1, UQCRC2, UQCRFS1, UQCRQ, USP1, USP14, USP39, USP44, USP5, UTP11, UTP14A, UTP18, UTP4, UTP6, UXS1, VAMP7, VARS1, VAV2, VBP1, VCP, VDAC1, VDAC2, VDAC3, VEGFB, VPS36, WARS1, WDR12, WDR18, WDR3, WDR31, WDR36, WDR43, WDR55, WDR75, WDR76, WDR90, WHR1, WNT10B, XK, XPNPEP1, XPO1, XPOT, XRCC3, XRCC5, XRCC6, XYLB, YARS1, YBX1, YDJC, YIF1B, YIPF2, YTHDC2, YWHAB, YWHAE, YWHAH, ZBED3, ZC3HC1, ZDHHC21, ZDHHC6, ZMPSTE24, ZMYND19, ZNG1A, ZNHIT1, ZNHIT3, ZNHIT6, ZNRD2, ZRANB2, ZRANB3, ZW10, ZWINT

Column: pone.0272017.s004.xlsx-Day5_0_6_Top-FAM19A3
Caption: them. A full list of genes for each path is provided in S3 and **S4**  Tables of genes in each path of the Adrb2-/- SMARTS model.(XLSX)  Click here for additional data file
Genes (393): ABI2, ABRACL, ACADL, ACOD1, ACSF3, ACTG1, ACYP2, ADAM15, ADAM17, ADAM9, AHR, AICDA, ALG13, AMDHD2, ANGPTL4, ANKRD35, ANXA6, APAF1, APLP1, APOBR, AREG, ARF4, ARPP19, ASB1, ATF3, ATG7, ATL3, ATP8B2, ATRNL1, AZIN1, B3GAT2, B3GNT2, BAZ1A, BORCS5, BRD9, BSCL2, C3, CABYR, CACNG8, CAPN9, CAPZA2, CASP7, CASTOR1, CCHCR1, CCNC, CCNG1, CCZ1, CD244, CD302, CD44, CD47, CD68, CD82, CD86, CDC42, CDCA7L, CDYL, CEBPA, CEP170B, CEP57, CERS4, CHD7, CHIT1, CHPT1, CHRNE, CIB2, CIBAR1, CLEC6A, CLEC7A, CLIC4, COPRS, COQ10B, CORO7, COX17, CPEB2, CPNE3, CRYBG2, CSF1, CSF1R, CTNNA1, CTNNBIP1, CTSB, CXCL13, CYBA, CYFIP1, DCLRE1A, DCXR, DDX28, DEGS1, DENND5A, DHRS1, DNAJC1, DNAJC12, DNASE1L1, DOK2, DPH3, DSTN, DTX4, DUSP16, DUSP8, ECH1, ECHDC2, EGR4, EHD4, EID3, EIF2AK2, EML3, ENTPD1, EPAS1, EPCAM, EPN2, ERBB2, ERBB3, ERO1A, EVI2A, FANCF, FAR1, FARP1, FBXO3, FBXO30, FBXO44, FBXW7, FCHO1, FKBP5, FKBP7, FLNB, FLOT2, FMR1, FNIP1, FRRS1, FSTL3, FUCA2, GALR3, GAS2L3, GAS7, GATA3, GCH1, GCNT1, GDI2, GIMAP7, GNAI1, GNPDA1, GOT1, GPAA1, GPR160, GPR55, GPR65, GPRC5A, GRAMD1B, GRB7, GSPT2, GSTO1, H1-3, H1-4, H2AC15, H2AZ1, H4C4, HACD3, HAUS2, HAUS3, HCCS, HDAC10, HDC, HIC1, HIF1A, HLF, HNRNPF, HPGD, HPS6, HPSE, HRH2, HSF4, ICAM1, IDE, IER5L, IFIH1, IGSF8, IKZF3, IL15RA, IL2, IL3RA, IMPACT, INPPL1, INSL6, INTS8, IRAG2, IRF5, ITGA3, ITGAL, ITPR1, JAM3, JAZF1, KATNB1, KCTD9, KDM2B, KDM8, LCLAT1, LCP1, LEPROT, LGMN, LMNA, LMTK3, LPGAT1, LRBA, LRIF1, LRRC57, LSR, LUZP1, LXN, LYPLA1, M6PR, MAFG, MAGOHB, MAP2K3, MAPK6, MAPKAPK3, MARVELD2, MBD2, MBNL1, MED7, MID2, MIF4GD, MRC1, MSC, MUC1, MYEF2, MYO1B, MYO1G, NCF4, NEK7, NF2, NFAT5, NFKB2, NHSL2, NINJ1, NIPA2, NLN, NMRK1, NPDC1, NR2F6, NSMAF, NSMF, NUDT4, OGT, OSGIN2, OSTF1, PACSIN2, PAQR3, PBX3, PCDHGC3, PCYOX1L, PDCD1LG2, PELO, PHF21B, PIANP, PLA2G2D, PLA2G7, PLAGL1, PLAU, PLEKHA2, PLEKHB2, PLOD2, PLP2, PLPP2, PLSCR1, PLXDC1, PLXDC2, PLXNC1, POP4, POU2F2, PPP3CA, PRKAB2, PRKAR2A, PRKCA, PRUNE1, PTBP2, PTGER2, PTPN3, PTPN4, PVR, PXMP2, QRFP, RAB27A, RAB29, RAB34, RAB39B, RASD1, RASL11A, RECK, REEP5, RET, RHBDF2, RIPK2, RIPOR3, RNF138, RNF149, RNF19B, RNH1, RNPEP, RRBP1, S100A13, S1PR2, SAXO6, SEC24D, SEMA4C, SEMA6B, SH2D1A, SH2D2A, SH3BGRL3, SIRPA, SLAMF6, SLC15A3, SLC16A3, SLC1A5, SLC20A1, SLC24A5, SLC25A33, SLC29A4, SLC2A3, SLC33A1, SLC35E4, SLC38A1, SLC4A8, SLC66A3, SLC8B1, SMYD1, SNX16, SNX8, SOCS2, SOS2, SOWAHC, SPIN4, SPRY1, SRCIN1, SSH1, ST6GALNAC6, STAP1, STARD3NL, STMN2, SUCO, SUSD3, SYCP3, SYNE3, SYNGR2, SYPL1, TACC1, TANC2, TBL1XR1, TCIRG1, TEX15, TGM2, THEMIS2, TJP2, TKTL1, TLCD2, TLCD3A, TLE1, TMBIM1, TMED5, TMEM109, TMEM126A, TMEM154, TMEM171, TMEM198, TMEM238, TMEM65, TMSB4X, TMX3, TNFSF11, TNIP1, TRIM36, TRIM62, TRIM72, TRIP4, TRPC1, TRPS1, TSPOAP1, TUBB4A, TWF1, TXNDC17, TXNRD1, UAP1L1, UBE2T, VCAM1, VCL, VMP1, VPS54, XRCC2, ZBTB1, ZBTB42, ZCCHC3, ZDHHC23, ZFP69

Column: pone.0272017.s004.xlsx-Day5_2_0_Bottom_C-SHMT1
Caption: them. A full list of genes for each path is provided in S3 and **S4**  Tables of genes in each path of the Adrb2-/- SMARTS model.(XLSX)  Click here for additional data file
Genes (309): ADK, AIFM1, ALMS1, ALPL, ANKLE1, ANLN, ARHGAP19, ASF1B, ASNS, ASPM, ATAD5, AURKA, AURKB, AVEN, BARD1, BATF3, BCAT1, BIRC5, BLM, BRCA1, BRIP1, BUB1, BUB1B, CAPG, CCDC34, CCDC85C, CCNA2, CCNB1, CCNB2, CCNE1, CCNE2, CCNF, CD83, CDC20, CDC25C, CDC45, CDC6, CDCA2, CDCA3, CDCA5, CDCA7, CDCA8, CDK1, CDK2, CDK6, CDKN2C, CDKN3, CENPA, CENPE, CENPF, CENPH, CENPI, CENPK, CENPL, CENPM, CENPN, CENPP, CENPV, CENPW, CEP55, CHAF1A, CHAF1B, CHEK1, CHST12, CHTF18, CISD1, CIT, CKAP2, CKAP2L, CKS1B, CKS2, CLSPN, CMTM7, COMT, CREM, DBF4, DCTPP1, DEPDC1, DEPDC1B, DHFR, DLGAP5, DNA2, DNPH1, DSCC1, DSN1, DTL, DUT, E2F1, E2F3, E2F7, E2F8, ECE2, ECT2, EGFL7, EME1, ERCC6L, ERI3, ESCO2, ESPL1, EXO1, EZH2, F2RL3, FANCA, FANCD2, FBXO48, FBXO5, FIGNL1, FNDC9, FOXM1, GALE, GCAT, GINS1, GINS2, GMDS, GMNN, GPD2, GPR25, GTF2E2, GTSE1, H1-5, H2AJ, H2AX, H4C9, HASPIN, HAVCR2, HELLS, HMGB2, HMGB3, HMMR, HNRNPD, HNRNPLL, IL2RA, IMPA2, INCENP, IQGAP3, KIF11, KIF14, KIF15, KIF18A, KIF18B, KIF20A, KIF22, KIF23, KIF2C, KIF4A, KIFC1, KNL1, KNSTRN, KNTC1, LANCL2, LIG1, LMNB1, LRR1, LY6E, MAD2L1, MASTL, MCM10, MCM3, MCM4, MCM5, MCM6, MCM7, MCM8, MED27, MED28, MELK, MICOS10, MIS18BP1, MKI67, MLF1, MMP10, MNS1, MPP2, MPZL3, MSH5, MTBP, MTFR2, MXD3, MYBL2, MYL4, MYL6B, NAT2, NCAPD2, NCAPG, NCAPG2, NCAPH, NDC80, NEIL3, NEK2, NMRAL1, NRBP2, NRM, NSL1, NT5DC2, NUF2, NUSAP1, OAF, OIP5, ORC1, PARPBP, PASK, PBK, PHF19, PIAS2, PIF1, PIMREG, PKMYT1, PLAC8, PLK1, PLK4, PMF1, POC1A, POGLUT3, POLA1, POLE, POLE2, POLQ, PPHLN1, PPIL1, PRC1, PRIM1, PRIM2, PRR11, PRSS2, PSAT1, PSRC1, PYM1, RACGAP1, RAD51, RAD51AP1, RAD54B, RAD54L, RAMP3, RCC1, RECQL4, RFC3, RFC4, RFC5, RNASEH2B, ROM1, RPA2, RRM1, RRM2, RUMY1, S100A9, SACK1D, SAPCD2, SCD5, SDF2L1, SGO1, SGO2, SHCBP1, SHOC2, SKA1, SKA3, SKP2, SLC19A1, SLC25A13, SLC43A3, SLC68A1, SLC75A1, SLC9A5, SMC2, SMIM24, SMTN, SMYD2, SPAG5, SPC24, SPC25, SPDL1, ST7, STIL, STMN1, SYCE2, SYNE1, TACC3, TBC1D1, TCF19, TFDP1, TFEB, TICRR, TIPIN, TK1, TNFAIP8, TNFRSF4, TNFRSF8, TNFRSF9, TOP2A, TPI1, TPST1, TPX2, TRAIP, TRIP13, TROAP, TSPAN2, TSPAN4, TSTD3P, TTF2, TTK, TXN, TYMS, UBE2C, UBE2S, UHRF1, WDHD1, WDR62, WEE1, ZGRF1, ZWILCH

Column: pone.0272017.s004.xlsx-Day5_2_0_Center_D-EPSTI1
Caption: them. A full list of genes for each path is provided in S3 and **S4**  Tables of genes in each path of the Adrb2-/- SMARTS model.(XLSX)  Click here for additional data file
Genes (305): ABCA2, ACSBG1, ADAM8, ADAMTS14, ADAP1, ADORA2A, AFMID, ALCAM, ANXA2, ANXA4, AP1S2, ARHGAP11A, ARHGAP26, ARL4D, ARL5B, ARMC7, ARSB, ATF6, ATP10A, ATP2B1, ATP8B4, ATXN1, AXL, B3GNT5, B4GALT5, BATF, BSPRY, C1QA, C1QB, C1QC, C1QTNF6, CAPN2, CARHSP1, CASP3, CCDC50, CCRL2, CD160, CD274, CD28, CD38, CD48, CD80, CDC25B, CDC42EP3, CDKN1A, CEMIP2, CERCAM, CERKL, CHST11, CHST2, CHSY1, CISH, CLDN25, CLDND2, CLN3, CMKLR1, CNRIP1, CPD, CRIP1, CRIP2, CRMP1, CRTAM, CRYBB1, CRYBG3, CSRP2, CST7, CTSD, CXCL10, CYSLTR2, DENND1B, DENND4A, DGAT1, DGKH, DHRS3, DKKL1, DMRTA1, DNAJC15, DSP, DUSP14, DUSP4, DUSP5, E2F2, EEA1, EHBP1L1, ENDOD1, ERRFI1, F2R, F2RL2, FAM110A, FBXL2, FBXW8, FGF13, FHL2, FOSL2, FRMD4B, FURIN, FUT7, FZD5, GABARAPL1, GADD45B, GADD45G, GBP3, GDF11, GDPD5, GEM, GFOD1, GGH, GNPTAB, GPR183, GPR68, GPRIN3, GSAP, GSR, H1-0, H1-2, HGSNAT, HIP1R, HK2, HMOX1, HRH4, HS3ST3B1, ID2, IER3, IFITM1, IFITM10, IFNGR1, IFRD1, IL10RA, IL12RB1, IL12RB2, IL18, IL2RB, ILDR1, IQGAP2, IRAK2, IRF4, ITGA4, ITGB2, JAML, JDP2, KCNK7, KCTD17, KLF10, KLRD1, KSR1, L1CAM, LAMC1, LAMP2, LANCL3, LGALSL, LITAF, LPAR5, LPCAT4, LPIN2, LPXN, LTK, MAF, MAN2A1, MAP3K8, MCOLN2, METRNL, MFSD2A, MID1IP1, MINDY3, MLKL, MOCOS, MT3, MX1, MXD1, MYADM, MYO1F, MYO5A, N4BP1, NBEAL2, NEBL, NFATC2, NFIL3, NFKBIE, NFKBIZ, NKG7, NPTN, NQO2, NR4A1, NR4A3, NRARP, NSD2, NTNG2, OAS3, OSBPL5, OXR1, PALM, PCBP4, PCGF2, PEAR1, PERP, PFKP, PHLDA1, PIAS3, PIM1, PLAAT3, PLCD1, PLEKHG3, PLK3, PMAIP1, POLM, POPDC2, PPP1R12A, PRDM1, PREX1, PRF1, PRKX, PRR13, PRSS16, PSD, PTGER4, PTMS, PTPN13, PTPN22, PTPRE, PTPRJ, PTTG1, PXYLP1, PYCARD, RAB19, RAB8B, RALGDS, RAP2A, RAPH1, RASGEF1B, RBBP8, REL, RHOC, RILPL2, RNF216, RNF39, RNF43, S100A10, S100A11, S1PR4, SAMD3, SAMHD1, SCPEP1, SDCBP2, SELENOM, SEMA7A, SERP2, SH3BGRL, SLAMF1, SLC12A6, SLC22A15, SLC25A24, SLC25A53, SLC35D3, SLC39A4, SLC4A7, SLC9A7, SLC9A9, SLCO3A1, SLCO4A1, SMAD3, SMAP1, SMIM3, SNAI3, SNTB2, SNX18, SOCS3, SPRY2, ST14, ST3GAL4, ST3GAL6, STK32C, STK39, STX11, SUB1, SULT2B1, SWAP70, SYTL2, TBC1D2, TBKBP1, TGIF1, TMEM37, TNF, TNFRSF13C, TNFRSF1B, TNFSF14, TNFSF9, TPPP3, TREX1, TSPAN31, TTC39B, TTC7B, UCP2, UNC119, UNC119B, VAX2, VIM, VSIG10L, XCL1, XDH, XYLT1, YBX3, ZC3H12A, ZCCHC18, ZFAND2A, ZYX

Column: pone.0272017.s004.xlsx-Day5_2_0_Top_E-PGLYRP1
Caption: them. A full list of genes for each path is provided in S3 and **S4**  Tables of genes in each path of the Adrb2-/- SMARTS model.(XLSX)  Click here for additional data file
Genes (98): ACOT7, ADAM19, AHNAK, ANXA1, ATP2B4, BCL2L1, BHLHE40, CASP1, CASP4, CCL3, CCL4, CCL5, CCR2, CCR5, COBLL1, CPNE7, CTLA4, CX3CR1, CXCR3, CXCR6, DAPK2, DOCK5, ELMO1, EMP1, ESM1, FASLG, FCGR2B, FUT8, GALNT3, GNA15, GNG2, GZMA, GZMB, GZMK, GZMM, HEATR9, HIP1, HOPX, ICOS, IFNG, IL18R1, IL18RAP, ITGA1, ITGAM, ITGAX, ITGB1, KCNK5, KLRC1, KLRC2, KLRC3, KLRG1, KLRK1, LAG3, LGALS1, LGALS3, LILRB4, MAPRE2, MDFIC, NCALD, NCCRP1, NIBAN1, NIBAN2, NR4A2, NRP1, NT5E, OSBPL3, PDCD1, PDGFB, PIK3AP1, PLEK, POGK, PPM1J, RAP1GAP2, RGS1, RGS16, RORA, RUNX2, RXRA, S100A4, S100A6, S1PR5, SERPINB9, SLAMF7, SMPDL3B, SNX10, SOAT2, STARD10, SYTL3, TBX21, TIGIT, TMEM163, TTC39C, UTF1, WFIKKN2, ZBTB32, ZBTB7B, ZDHHC2, ZEB2
